Paper: PMC5783521
Source: Rummagene, which extracts columns of genes from supplementary tables. Genes are given as human symbols even where the study used another organism, and not in the table's order.

Column: mmr-17-02-3014.nxml--Gene_name
Caption: genes (Fig. 4). The top 20 nodes of the PPI network were listed in **Table IV**  The top 20 nodes in the differential co-expression network with high degreeCDC42EP5SERPINF1SLC39A11SLC7A1MAGEE1FABP6ABCA1TRNP1C1orf112DNAJB9GCNT3GOLT1AHLAMRPL52NR2C2NT5DC2POLD4AKR1B1CHST6CLDN1
Genes (20): CAVIN2 ZNF750 ATP2C2 TENT5B RNF217 NR1D2 AGR2 DHCR24 SLC39A11 CST1 IL20RB ST3GAL5 MAP3K2 AKR1B1 H2BC5 ANKRD13C CAMK2G TMEM125 CLC LIN54

Column: mmr-17-02-3014.nxml--Gene
Genes (19): SLC7A1 CDC42EP5 SLC39A11 TRNP1 MAGEE1 DNAJB9 CHST6 ABCA1 GCNT3 SERPINF1 NR2C2 CLDN1 AKR1B1 GOLT1A MRPL52 FIRRM FABP6 POLD4 NT5DC2
